Gene lists read by software from the paper's tables and supplementary files (Rummagene). Names were converted to human gene symbols, whatever the organism studied; row order is not kept.

Genes (11): PECAM1, SLTM, AXIN2, VIM, VEGFA, SUSD2, IGFBP1, HOXA10, PGR, LIF, PCNA
Column: 13287_2026_5173_MOESM2_ESM.docx-1-Antibody

Paper: PMC13637238
